Gene lists read by software from the paper's tables and supplementary files (Rummagene). Names were converted to human gene symbols, whatever the organism studied; row order is not kept.

Genes (8): BSCL2, CEACAM1, CIDEC, INSR, LIPE, LMNA, PLIN1, PPARG
Column: KADI_13_2403380.nxml-Table_1-Alias

Genes (6): AGPAT2, CAV1, CEACAM1, CIDEC, INSR, PLIN1
Column: KADI_13_2403380.nxml-Table_1-Protein_product

Paper: PMC11445895
